Paper: PMC9665039
Source: Rummagene, which extracts columns of genes from supplementary tables. Genes are given as human symbols even where the study used another organism, and not in the table's order.

Column: 41577_2022_Article_792.nxml--Gene_symbol
Caption: by some examples in the non-exhaustive list of studies mentioned below (Tables 1 and **2**)  Autoinflammatory diseases caused by mutations in genes encoding essential TNF signalling proteinsCaspase 8NEMOOTULINHOIL1RelARIPK1HOIPTBK1A20XIAP
Genes (10): CASP8, IKBKG, OTULIN, RBCK1, RELA, RIPK1, RNF31, TBK1, TNFAIP3, XIAP

Column: 41577_2022_Article_792.nxml--Protein_name
Genes (8): IKBKG, OTULIN, RBCK1, RIPK1, RNF31, TBK1, TNFAIP3, XIAP
